Paper: PMC6890440
Source: Rummagene, which extracts columns of genes from supplementary tables. Genes are given as human symbols even where the study used another organism, and not in the table's order.

Column: CAS-110-3695-s003.docx-6-Target_gene
Caption: regions, the FOXO3‐positive locus (BIM)26 and the FOXO3‐negative locus (GAPDH),27 are listed in Table **S2**  Click here for additional data file
Genes (11): PTEN, PIK3CA, FOXO4, FOXO3, GAPDH, E2F2, EZH1, E2F1, EZH2, BCL2L11, CDKN1B

Column: CAS-110-3695-s002.xlsx-MM_1S_up-regulated_genes-Table_S1_List_of_up-regulated_genes_in_RNA-seq_data_1_5_fold-changes_in_MM_1S_and_H929_cells_after_TAS-117_treatment
Caption: (>1.5‐fold) in both MM.1S and H929 cells, after TAS‐117 treatment, are listed in Table **S1**  Click here for additional data file
Genes (1133): FDXACB1, ASXL2, ANGEL1, ZNF101, SRPK2, TMEM200B, WDR43, ZNF22, ISCU, GUCY1A1, CLEC9A, SLC35F2, TNFRSF14, TUBGCP6, NXPE3, SNAPC4, ZBTB26, ARHGEF3, GUCY1B1, FREM3, DEPP1, TRMT1, PDK2, HERPUD2, PTPN23, ZNF500, URI1, HEATR1, BEX2, DUSP11, CEP126, UFSP1, PSEN1, RAE1, SAMD9, H2AC8, TENM1, RGS1, YPEL2, PRR5, MRFAP1, CLUH, ZNHIT2, BCL2L11, DDX11, TAB3, DIP2C, ZNF74, PTPRZ1, PPP1R9A, OTUD4, POLG2, PPRC1, FAM227B, H3C6, TFAP4, BRINP2, MOSPD1, PHF12, C11orf68, HIGD1C, MME, ZFP36, NDUFAF7, OAS2, LENG8, MYBBP1A, SEMA6D, ABCB1, RPL7L1, IMP4, TRANK1, S100Z, FAT1, LURAP1L, CHD7, APOL2, RAB30, FCHO2, TLR4, CBLN2, CCNL2, RRP1, FARP2, PLEKHM3, PBXIP1, PDE3B, DUSP5, IGFBP3, BOD1, RGL1, HECA, HDAC5, ORAI2, SACK1G, TNFSF10, DYRK2, HSBP1L1, ZNF783, CORO7, RALGDS, PCDH9, POLR1G, BACH2, B3GALNT2, EEF2KMT, HOMER2, CRBN, CEP68, DDI2, ZNF33A, SYTL2, APMAP, PERP, TMEM86A, ARID5B, FNDC3B, UBE2D1, SGPL1, TRAT1, MGAT5, CORO1B, CHERP, GLG1, CEMP1, CPD, SYNDIG1, ARHGAP45, BANP, P2RX7, CDKN2AIP, SETD6, BMF, ABHD2, GPLD1, TBC1D14, PAPOLA, PPP1R16B, BTG1, BEX4, SGSH, CXCR4, TXNL4B, ZNF763, FKBP11, MAGEH1, TLE1, ATXN1, CSNK1D, ETS1, DSTYK, PABPC4, EPG5, TPRG1L, PPFIBP2, SATB1, PELI2, SLC33A1, C1orf56, TCF4, TBC1D15, CLN5, MTHFD2L, MTRR, NAGPA, CHMP7, SELPLG, SYNJ2BP-COX16, BROX, CREBRF, VSIG1, NR1D1, KCNA3, TLR6, ZNF182, ANK3, BRD8, TRIM27, GALNT4, PTPRD, FAM8A1, PIK3CA, ATXN1L, NOTCH1, NEDD9, AMPD1, TLR1, FRMD6, MAP3K12, MARS2, GLUL, ATL1, NFATC2, NCOR2, ATG2B, MNT, JCHAIN, ABCC5, SYS1, DKC1, RPF1, CABLES1, RIN2, FAM117B, C2orf76, STAT2, C19orf38, SPSB3, FAM110B, MBNL2, HYCC1, BAZ2B, SUN2, KLF3, PRKACB, YBX3, FRS2, ATG2A, FTL, ZNF852, DENND11, JMY, CCPG1, CXXC4, TRIO, STK4, HSPBAP1, TBCC, DGKD, PCDHB11, SLC29A3, DHX37, SLCO5A1, DPH2, KICS2, FOXK1, BLOC1S4, IFT38, TEAD1, ERCC5, MCPH1, PARM1, CLCN7, AHR, MAGI2, PILRB, RPL34, MFNG, RIPOR1, MAT2B, ING4, ARHGAP12, ZDBF2, TMEM187, PPAN, CCDC120, CTSA, TMCC2, GTF2B, RFX3, PCMTD2, EIF2B4, NCOA2, AFTPH, CBLB, TRMT10C, WDR74, LNPEP, ICOSLG, CTDSP1, GCC2, CARD6, H2BC5, LRRC2, BBS12, BKGD, ADAM8, DNAAF2, FBRSL1, DOP1A, OGT, DTX3, CALCOCO1, IL2RG, VCPKMT, POLR3C, MAN1A1, NCOA3, ZNF202, MAP2K7, DISP3, KLHL21, ZNF600, CMTR2, SCN9A, IL23A, ARHGAP22, ENPP1, SYCE3, CPNE1, RXRB, DCC, OXNAD1, LCA5, TRAF3, SETD1B, PHC2, UBIAD1, SEC11C, BRD1, NEDD8-MDP1, LITAF, CTDSP2, CD40, PFDN4, CLK1, PUS7, S1PR2, GPRIN3, PLIN2, NFATC1, HAGHL, SOCS1, TMEM106B, ZNF717, ARID1B, ERO1B, DOCK11, YPEL3, H2AC25, CDKN1B, SUPT4H1, CSNK1G3, CYLD, PDCD4, MRM1, MTMR3, STX1A, ZNF33B, WNT5B, ARL6IP5, ABLIM1, RASGEF1B, TRMT10B, CHN2, IKZF5, MLXIP, CD38, STX5, SLC30A1, RIPK1, CCN2, SNX30, ZBTB34, CSTF2T, TNS3, RGS20, LOC728392, MOB3C, RNF113A, UPF3A, EZH1, ARL14EP, ARHGEF6, MAT2A, USP3, NATD1, MTURN, SYF2, TMEM192, BICRAL, VPS51, REXO4, BEX1, TCP11L2, COL18A1, NR1D2, C11orf96, TSSC4, KLF7, ZNF704, SLC9A9, UPK1A, CCDC28A, ZNF581, SRRD, PCNX2, BBS10, FBXO30, BTN2A2, ELP2, NOP53, RBM15B, TMEM123, C3orf70, TGOLN2, JHY, MAU2, GALK2, PTPN13, SERINC5, SLC12A6, DUSP2, UTP25, IL12A, PRKCQ, TENT4B, NUB1, OSBPL3, ZNF227, VDR, PLCL2, BHLHA15, HIVEP2, AKAP13, MED12, CECR2, CPTP, SLC44A1, SMG1, CEBPZ, DNAJC16, LY75, IL16, PNO1, MARVELD3, CLEC2B, CASP10, APOL1, POLR3E, PLK2, FAAH2, GPATCH4, NOP2, ASB7, DST, BBS9, TM2D3, ZNF574, LSG1, PIK3CG, FBXL4, KLF2, DCAF4, ITGB5, RNF44, TMEM63A, GPD1L, UBL7, NMRK1, ANKRD40, CCDC32, VOPP1, INAVA, SLC9B2, TREML2, KHNYN, RNPEPL1, NCDN, TUBA1A, DIPK1A, ZNF586, PIGL, MON1A, PUS1, CAMK1D, POU2AF3, ADRB2, LTB, RPP25L, PLAC8, THEMIS2, CD59, AGMAT, PLCXD2, MPHOSPH8, TBC1D25, RESF1, NXF1, RGMB, RNF125, FBP1, CNKSR1, STAT6, RPIA, FOXN3, METTL1, TFIP11, LRCH1, GRHL3, AKR1C3, SRRM2, SPMIP4, CRIPT, H2BC12, EVI2A, GDNF, USP36, GPANK1, ULK1, WDR11, IRAK2, PCBP2, N4BP2L1, BBIP1, FOXP2, TMEM167B, PIM2, MB21D2, WDR48, BCAS3, FRMD3, ARHGAP6, MAF1, FGD3, TMEFF1, CREBBP, LTO1, GEMIN5, ROR2, ASB16, CLIP4, HEY2, MORC3, ZKSCAN8, CARMIL1, FURIN, BCL2, ST3GAL6, ADAM29, NIPBL, DENND4A, NAGK, RPUSD4, WIPI2, MIEF1, ZEB1, MOSMO, ISCA1, DTX2, RAB39B, NOPCHAP1, KIZ, TRUB2, BTN3A1, IL24, XBP1, FBH1, OTULINL, SYNE2, COQ8A, AIM2, TMEM69, IL10RA, CLASP1, ATOSA, FAM174B, ACVR2B, PCMTD1, RCSD1, IKZF3, H1-2, ETFDH, ZNF121, SLC38A7, ABTB1, RABGAP1L, RGS16, MAP3K1, PEX6, RCL1, ITGAL, FBXL8, ZSCAN26, INPP5K, CCDC88C, SELENOP, BCL6, ZDHHC14, TXLNG, RHOQ, CASTOR2, EVI2B, TUT7, SQSTM1, TMEM127, SH3YL1, SGK3, CTSS, ZNF235, SMPDL3A, SLC44A5, HMGN4, LZTS2, FOXO4, DHX34, CTNS, COA7, COMMD3-BMI1, RASA1, SRM, JAK1, OTUD1, KLF5, SMYD5, COG5, PRKAB1, EDEM3, H2AC6, KMT5B, UBN2, CDC14A, WDR70, SPACA3, IL6ST, ACVR2A, HLA-E, USP42, OSER1, PGM5, ETV6, IGFLR1, FERMT1, VWC2, PIGR, POFUT2, MAF, PAN3, CDCA7L, IRS1, IRF3, BET1L, H4C8, SLC2A9, BLK, LUC7L3, MTMR10, PRUNE1, SAMD12, ADK, DENND2C, EAPP, ZHX2, PDGFD, ADAM28, BTN3A2, NF1, SELENOW, RICTOR, SAMD9L, FIGN, AKT1S1, AKAP6, ACSS1, METTL16, PDP2, SRGN, APBA3, ALDH5A1, EVA1B, ZNF696, NUAK2, ZNF550, SCN3A, SRCAP, UBR2, ST6GAL1, C11orf71, RPUSD2, BTG2, RUNDC3B, SLC35H1, DPH1, SLC39A7, RANBP10, PCDH1, CSDE1, TRPV3, TPBG, CCDC86, JUNB, TEX10, CBX7, FHIP2A, L3MBTL4, GMFG, MAML3, LRIG1, IL27RA, PCDH18, SH2D4A, PLAG1, WDR45, KCNK1, H2BC15, RND1, CDC37L1, ZNF761, FBXO33, TOPORS, CYTIP, SMAD3, ISG20, WDTC1, PROS1, NRDE2, FHL2, WDR81, SETDB1, APOL3, ZBTB33, GAB1, STARD9, KAT5, UTP4, PBX1, GCSAM, CBLN3, EPC2, UBD, AAR2, RPS10-NUDT3, MED23, PNPLA2, MOB2, CALHM2, MLLT6, S1PR4, CHPF2, EIF2AK4, NUGGC, WDR26, CPNE5, TMTC2, MED13L, ARID4B, NDUFAF2, PLD6, OGFR, MPZL3, XRN1, SFT2D2, MFGE8, IFIH1, SPRYD4, IRF1, TGFBRAP1, WHRN, RPP38, FHL1, AIRIM, ZBTB24, CLK4, RBM48, HELB, CD55, KLHDC3, EIF4EBP3, CIRSR, NCF1, KCTD12, WDR19, PRPF38B, UBALD1, MBTD1, P2RY10, WDCP, KIAA1217, PMM2, PRICKLE2, TMEM119, UPF1, LTBP3, EXT1, CADM1, EPB41L4A, SPPL2A, URB1, SMCR8, SP110, PNPLA7, DDX31, FMO5, TAF4B, MEX3C, CLPX, GPR155, RB1CC1, H4C16, DDX17, AGAP1, FAM3C, BBC3, TMEM43, UTP3, ADA2, CHIC2, SCIN, ZNF124, FBXW8, FEM1A, SP100, SLC8A1, AGPAT5, RTP4, CYTH1, NT5C2, TXNDC11, TIPARP, CRACR2A, HYKK, ANKIB1, TFB2M, CTSF, DCBLD1, RPL22L1, CXCL10, CDC42SE1, WDR36, TSEN2, RRP12, IKBKB, NABP1, HLA-A, GALNT7, WDR3, ZNF394, RSL1D1, SWT1, EHF, COL24A1, TASL, KANSL1, VCPIP1, NIP7, SLC75A1, HBP1, HSF1, KLHDC2, FGD4, MINAR1, HDAC7, TRIM2, FAHD1, FCMR, POLR1B, NELL2, TSNARE1, SLC25A46, RIGI, BEST3, ST8SIA4, CDIPT, DAPK1, TCF20, ZFYVE1, SP140L, RIOK1, SEMA4B, RASGRP3, STK38, S100A6, CLDN15, MAX, SPRYD3, CNNM3, AGO4, NAT9, NLRP1, ABCC1, IFI16, TAF1D, PAK5, NOTCH2, CTIF, ARHGAP25, EIF2AK3, ATM, LY75-CD302, MTUS1, GPSM3, KLHL24, ETFRF1, TMEM216, TMEM150A, TATDN2, ZNF267, SECISBP2L, PEAK1, SELL, MANEA, TMT1A, MOGS, TPP2, CRISP3, EGR2, RASSF6, CILK1, PHC3, LMBR1L, ATG9A, TCEANC, CCDC174, AVEN, ERBIN, ABCA1, POU2AF1, IGF1R, UTP20, WHAMM, DCAF8, MYO7A, FBXO3, EVL, GRAMD1C, TMEM140, MOAP1, FAM171B, CNOT6L, C19orf44, NECTIN3, MXI1, SRSF8, LY9, DNAJC30, TRIM39-RPP21, ZNF841, ELK3, ELK4, GRAP, TMEM87A, PHF21A, WASHC4, IFT74, CSRNP1, HCLS1, RANBP17, HEBP2, SNCAIP, CCNL1, LIMD2, HSD17B11, PMS2, ZRANB1, OAS1, ZBTB44, CFLAR, ZBTB9, ADPRM, ARFGEF1, TMEM186, CRTC2, RBM5, NAF1, SAT1, SURF6, HEY1, HLA-F, SLC43A1, ELF1, TRRAP, PLAAT4, TBL2, TGIF1, HPS4, PLEKHM1, ORAI3, KLF15, IFNAR1, GAREM1, MYC, BACH1, DDX28, EFEMP2, THRA, GALNT10, SNX20, RNF5, NIFK, EXOC1, TMEM115, DRC2, CADPS2, PLA2G15, RALBP1, MARF1, ZDHHC23, ALKBH2, TGIF2, CRNKL1, SLC48A1, GFRA1, PINK1, LRP10, SGK1, RAPGEF1, ZNF296, NOL6, H3C10, CCDC117, PLCD1, ANKRD44, CCDC127, CCNDBP1, ZFP36L2, ANKRD13C, STK17A, BAZ2A, FBXO32, RRS1, CPEB3, CHD1, EIF4E3, APPL2, INTS15, TP53INP1, SYCP3, CD86, HMBOX1, DUSP26, CDC14B, MAML2, CHST15, ERN1, ZNF740, MDN1, KLHL5, REXO2, TRADD, UBE3D, TAF7, C16orf54, UBL3, DIMT1, RAD52, SLAMF6, FBXL3, TTC17, EDA, TRMT2A, RDH16, EPB41, IRS2, CBLL1, TPCN1, SLC40A1, ZER1, THNSL1, IP6K1, USP53, TNK2, MCL1, ZBED6, HFE, YPEL5, ZNF275, NLN, ZNF580, TJP1, GABARAPL1, ZC3H8, ZNHIT6, RAB43, RPP40, SEMA3G, NECAP2, TRMT61A, ADTRP, GAR1, DERL1, GRINA, FAM193B, INO80B, HSH2D, SLC7A7, CBX6, ZNF804A, CRAMP1, CLIC2, ICE1, GNL3L, TPTEP2-CSNK1E, LAX1, ETV1, TRIM23, RERE, MERTK, PIM1, ARMC5, SLC43A2, ZC4H2, PRRC2B, NRG3, YOD1, UBXN6, ARIH2, AKT3, UPF2, HERC2, EXD3, CPED1, FAM117A, SOS1, NOP16, ARL4A, OPTN, CAV1, UNKL, ATE1, HPGD, NBR1, GBP4, FRAT2, PIK3IP1, VHL, GNS, TOR4A, PROX1, DTD2, TMEM185B, TEPSIN, DNAJB9, SGMS1, ZNF485, RBM38, TMBIM1, ANKRD10, SMIM14, IPO4, NFKBIA, RAB11FIP2, USE1, TECPR1

Column: CAS-110-3695-s002.xlsx-H929_up-regulated_genes-Table_S1_List_of_up-regulated_genes_in_RNA-seq_data_1_5_fold-changes_in_MM_1S_and_H929_cells_after_TAS-117_treatment
Caption: (>1.5‐fold) in both MM.1S and H929 cells, after TAS‐117 treatment, are listed in Table **S1**  Click here for additional data file
Genes (975): IGF1R, CHIC2, GPANK1, OAS1, ZFP36L2, MAL2, CEP295NL, GBP2, BEX2, SMPDL3A, LRRTM4, ARMCX1, CHST2, USP38, VDR, ARL4C, IP6K1, CCDC32, SPACA3, C1orf54, SLAMF7, GATA3, MIMS2, PIM1, CSRNP1, SPN, DIPK1A, SMAD3, CA2, CDIPT, ITM2B, PLPP6, FMO4, SCRN2, PCDHA8, ATG2B, ORAI3, TPST2, THBS1, GOLGA8S, YIPF1, AGK, MAL, ST8SIA4, GALNT10, MTRR, SPATA7, TNN, NOMO1, SLC43A2, CASP8, BMP8B, MARCKS, RIOK3, RB1CC1, TRIB2, TMEM45A, VOPP1, DPEP3, CHST7, WDR25, KRT18, COMMD3-BMI1, CROT, NKG7, BROX, CCDC71L, APOL2, MAN1A1, UBE2B, ZNF718, PBXIP1, CHD7, MAT2B, SOS1, CSRP2, SAMD9, ELF1, CDRT4, JAK1, TCAF2, SERTAD1, FBXL3, H1-2, BRD8, BAIAP3, EPAS1, MMP16, AFAP1L2, C19orf38, LOC728743, TSC22D3, ZBP1, CALHM3, SEL1L3, GBP3, TMEM123, CTSF, ADGRV1, CD86, BBS12, PLK2, YPEL5, DPEP2, NRG1, ERBIN, PCDH18, SLU7, ZFAND5, FNIP2, LURAP1L, FOXO3, DTX3L, DNAJB9, CITED2, HSH2D, DNAJC25-GNG10, NRIP1, MBP, DAPK1, MAN1C1, IL10RA, SYNE2, RNF146, VPS39, MEI1, RELB, ABTB1, ABITRAM, BORCS6, DYNLT3, JCHAIN, RTL5, FBXO33, TBC1D9, PIK3C2A, MTMR11, TLR1, RWDD2A, PRDM5, P2RX1, H4C8, SAT1, BACH1, CARD11, CAV1, PCMTD1, RGS1, TCP11L2, CCM2, NHLRC4, SOCS6, FGR, ABHD2, RESF1, STK17A, MAML2, MEGF10, TNKS2, JUN, NPIPB15, EOMES, KHNYN, IGLL5, THSD4, CIRSR, IQGAP2, PCDH1, TSPAN33, ARHGAP42, MAP3K1, PRSS38, TAS1R3, UBL3, TMEM164, GZMB, GUCY1A1, MOAP1, VAMP5, SNRNP35, ELOVL4, BTG1, GABARAPL2, SORT1, TPBG, MAFF, ZNF655, OTUD5, EXT1, DCAF8, FCRL2, PLAC8, SESN3, TRIM39-RPP21, GPR157, CADM1, PLEKHA7, ATG13, MDK, RND3, ERN1, HEXIM1, BIN2, FICD, BEX5, ENPP7, CTBS, ZNF283, CHST15, TNFSF10, AHNAK, KIAA1671, SLC25A46, TXNIP, HTR2C, B2M, ARHGAP25, FILIP1, DDI2, LAIR2, TMCC2, ARRDC4, COLGALT2, SECISBP2L, SATB1, KLF3, NHERF1, ARAP2, SLC44A5, CHN2, AIM2, PLSCR1, TRAPPC3, CASP4, PROS1, RBM41, CCDC69, UCP2, STAT1, NTF3, GNLY, NCOA2, SIRPG, H2AC6, ST6GAL1, AGO4, CFHR3, CBX7, H4C5, GPSM3, MYO1F, ARRDC3, MOB2, PEAK1, ELOVL6, JUNB, DUSP6, CHIC1, RBKS, KCNMB4, SLC25A45, FUZ, ENDOD1, HOXA1, BBC3, STK38, DUSP1, FAR2, GNG4, SERINC5, VSIG1, ADK, SUN2, ITGB5, CXCR3, VPS28, TIMD4, LGALS3, SLC30A1, CASP1, ADCY6, IL10, BRWD1, ACVR2A, CALHM2, EZH1, LMBRD1, SCN3A, SDR16C5, HDAC7, GALNT3, DOK2, ASB7, SEMA3D, HEY1, C3orf38, CD180, IL2RG, PPP1R9A, GPR15, ATXN1L, UGT2A1, BCL2L11, LRRN1, UGT2B17, APBB1, FOXI3, IL16, CEP19, NAT1, H3C4, DUSP4, SOCS1, LBX2, IFT20, SLC27A6, GPRIN3, CD52, TBC1D14, TLR4, IFI27, AHR, FAM171B, ARMC2, CTDSP2, PARP14, RARG, UTP3, MT2A, LAX1, SMOX, RUNX2, LY9, ATXN7L1, RBM38, RNF122, CREBL2, SP110, MORC1, MKRN1, CRYBB1, POU2AF1, SPACA9, RASA1, NSG2, SIAE, NTMT2, NMRK1, KLHL27, TLE3, PIK3CG, UNKL, PDCL3, VSIR, ISCA1, C1orf56, SLC30A7, CKB, RAI2, HYCC1, NIBAN1, CLIC5, PRPS1, C16orf54, CYLD, KYNU, SENP6, CEP126, JHY, HPN, FGGY, MCL1, DCC, CLN6, FOXP2, CDKN1B, SNX18, ARHGAP6, SLC29A3, DERL3, THBS3, EIF2AK3, SLFN12, CCDC117, EPC2, NCOA3, FAM228B, NXPE3, NELL2, SLC49A4, CD38, SNX29, ZNF394, MANEA, CDK17, KLHL21, ARL14EP, CXCR4, C8orf44-SGK3, AAK1, PINK1, STXBP5L, RSRP1, TLE1, WIPF1, MPZL3, FGF12, NUAK2, BEX4, RAB4B, IRAK2, GALNT4, PARM1, ZER1, GUCY1B1, SLC2A5, NECAP2, RAB39B, MRNIP, MAOA, ELOVL7, VWA5A, RXRB, TMSB10, HENMT1, ST6GALNAC5, RSPH3, KLHL24, CHST11, ZFYVE1, VWA7, SERPINB8, ANKRD13C, F2R, CD59, CD9, DYNLT2B, H2AC17, SGPP1, DUSP11, CLMB, OSTM1, HLX, HS6ST2, FBXL8, MXRA7, ANXA1, ZNF92, ABLIM1, VWC2, CIPC, FBXO32, FAM222A, H2BC21, OTUD1, YPEL2, RGS3, MAB21L3, OPTN, PKIG, GDF6, MAVS, SYTL2, MET, ARID5B, ISG20, PELI2, BFSP1, KCTD20, OSCP1, CACNG6, CFLAR, PMEPA1, KIFAP3, RASGRP3, MAP4K3, PPP3CA, IGFLR1, PLCL1, PIGR, KCNA2, BIRC2, UBXN10, BDH2, PNPLA2, TIPARP, MAF, EVI5L, P2RX7, ANKH, LAT, FHIP2A, BBS1, H1-3, BCL2, KIAA1549, KCNK1, PRICKLE2, ORAI2, RPS10-NUDT3, FCMR, REEP5, KCNK12, ATF6B, YPEL3, FAM3C, PPM1A, COCH, ITGB7, DUSP5, HHAT, OS9, RBL2, ARRDC2, RAB30, HIVEP3, FOXP1, BACH2, ITPRIPL2, DUSP28, LILRA2, IRF2BPL, TAFA5, PDGFC, B4GALT3, DYNLRB2, CHIT1, FAT1, RALGPS2, GGT7, MB21D2, EFHC1, SNX9, NLRP1, SLC33A1, PIM2, SRGN, BMERB1, PRKCQ, HMOX1, MAP1LC3B, FAM89B, DYNC2LI1, SLC16A3, KCNA3, HGSNAT, ZNF75D, RASGEF1B, ACVR1B, CPNE7, CABLES1, H2AC11, TASL, TC2N, GADD45A, ATOSA, FURIN, BLK, RAPGEF2, C3AR1, NUB1, WDSUB1, ICOSLG, CDKN2AIP, F2RL3, B3GALT4, MFGE8, NRAS, ARMCX3, SERPINE2, IER5L, GRAP, NRG3, RHOH, SEMA4B, RDH10, MMP13, IRS4, TDRD15, TRERF1, RGL1, ADRA1A, MME, MYBPC2, ETS1, MINDY1, TCAF1, CREBRF, AKAP13, CCDC159, NAP1L2, AQP3, LILRB4, NSD2, GSN, ABHD16B, ASB16, MPPED2, RICTOR, FAM174B, ZFAND6, LY6E, TIMP1, ZSWIM4, FRAT1, ELAPOR2, KLC4, ETV7, GALNT2, TP53INP1, HPGD, ACVR1, EHD1, CES1, RHOB, AGAP1, CATSPER1, DEMA1, GTF2B, DENND6A, CMTM1, TNFRSF10D, PNPLA8, KLF2, RNF5, CEMIP2, BMF, ZSCAN26, CCSER2, ZNF763, ATP6V1G2, ZFP36, ZBTB7C, PLCD1, NECTIN3, HAVCR2, SSUH2, MRPL10, HSD11B1, P2RY10, UGT2A2, MTHFR, H2AC13, TMEM127, RFTN1, WWTR1, OXTR, CHMP4C, MOSPD1, BCAS3, RGS6, CBLB, GADD45B, TBC1D15, GFOD1, IGFBP3, ITGB1, SIRAL1, ZSWIM8, RTP4, SELPLG, IL6ST, S100A13, COL9A1, MAFB, PKHD1, PRR15, HLA-B, CEBPD, UBE2D1, CASTOR2, CXXC4, APH1B, LRP10, PLAAT4, SCN9A, TMEM86A, FCRLB, INAVA, ADAM8, LILRB1, KIAA0513, PLA2G15, SQSTM1, SPINK13, SFT2D3, CD55, CPNE5, CD40, PCMTD2, BIRC3, TRIM38, RAB37, IL24, KIDINS220, TRANK1, IRS2, ASB3, ZFP37, GOLPH3L, GLUL, SLC37A2, GAB2, PLAG1, IGF1, DENND2C, VPS37B, CLIP4, CYTH1, DPF3, CALCOCO1, IFT70A, ANTXR2, NAPSA, WDTC1, SYT11, VPREB1, IRS1, PELI1, CTSA, AMIGO1, PARP8, APPL2, PARP9, AMPD1, MXD1, ABCA7, APOBR, GMFG, GABRG2, CEP68, DMBT1, IFNLR1, TNNC1, IRF9, CPEB4, EVA1B, AFTPH, GABARAPL1, FAM110B, FAM117A, RAPGEF1, SELL, TMEM115, RNF103, FGD3, ZNF564, PLAAT2, GLG1, C1GALT1, SPSB1, ST8SIA2, DMP1, KRCC1, TMT1A, LMCD1, DNAJC27, MAF1, SELENOP, MTURN, EGLN3, FRMD6, PLEKHM3, MT1G, SERTAD2, NTAN1, ULK1, GPR155, KLF8, TRAF3IP3, SLCO3A1, CNNM3, TMC6, FAM229B, RAB29, UBE2G1, XRN1, GALNT7, DNAJC3, GPR137B, TUSC3, CCNDBP1, WNT5B, MAP7D1, CARD16, NBDY, FLNA, H2AC15, BCL2A1, WDR19, CILK1, ZDHHC14, CYTH4, CTSS, S100A6, DCBLD1, FCHO2, RGS20, HSD17B11, LBH, WDR72, FBLN5, LY96, ACVR1C, FOXD1, LIG4, SLC9A9, ACSS2, DDOST, NF1, RAB5B, CMIP, PPP1R15A, CLDND1, TRIM23, PIK3IP1, LYRM1, CYB5D2, HACD1, NPTXR, ZBTB44, ARHGDIB, FZD7, TPRG1L, MAP3K5, SLC38A10, LCA5, NT5C2, FOXO4, SLC22A9, MAP10, PYHIN1, RUFY3, U2AF1L4, LZTFL1, TSHR, DEPP1, ID3, MLC1, MEIS1, OSTF1, ADGRL3, SLC45A4, CASP10, TMTC2, DAPP1, TEKTIP1, H2BC5, IRF1, TUT7, N4BP2L1, ARMC9, SPOCK1, CREB3L4, CDH4, CYTIP, PDCD4, PDE3B, HOPX, ZNF532, SMIM14, FAT4, SPRR2A, RPL36A-HNRNPH2, SPINK2, CHPF2, ASB2, AMACR, KBTBD3, TRAF6, PIK3R5, CDKN2C, HBP1, CBX6, SLC44A1, ZMYM5, WDR45, MED13L, CORO7, FAM227B, NPIPB6, THEMIS2, CCNG2, USP53, JSRP1, ZC3HAV1L, NFATC2, FCER2, DRC2, MYADM, PPP1R16B, TMEM260, PLEKHM1, LDHD, DEDD2, NR3C1, C11orf65, RAB43, RBBP6, LMBR1L, RCBTB2, RAP1A, HIVEP2, PDK2, HOMER2, SLC12A6, GOSR2, BAK1, NABP1, CHRM3, SLC26A11, UBR2, H3C10, LITAF, SGSH, SMAP1, TMEM140, LNP1, ETFRF1, LBHD1, EMB, EVI2A, SRP19, UBE2QL1, HID1, RPS6KA6, NBR1, ABCB9, RORB, CYP1A1, HLA-F, SEMA6D, NKAIN2, ENPP4, TMX4, BTG2, FGF13, CLK1, STARD5, BANK1, AHRR, IGFBP7, CDC42EP3, ADA2, HLA-DMA, FOS, HECA, NT5E, LPIN1, H2AC8, SIRT5, TREML2, ANTXR1, SERINC1, WFS1, INPP5K, UBE2J1, ATG2A, H2BC12, CDC42SE1, NOMO2, MGAT3, WDR26, SLA, ZNF675, GAB1, ARHGAP45, SYNM, C15orf40, CRNKL1, FCER1G, H2AC7, ELK3, NEK7, ING4
